Gene lists read by software from the paper's tables and supplementary files (Rummagene). Names were converted to human gene symbols, whatever the organism studied; row order is not kept.

Genes (12): BACE2, CALM1, CANX, CTSA, FAM20C, FN1, MAN1C1, NPTN, PODXL, RCHY1, SERPINF2, TXNDC16
Column: 1471-2164-11-57-S2.DOC-0-Unnamed_1
Caption: genes were chosen to represent a wide range of gene expression (0.1 to 6.3 log**2**)  Additional file 2Comparison of gene expression using microarray and qRT-PCR analyses. Word file giving numerical and statistical data of the gene which were validated using qRT-PCR  Click here for file

Paper: PMC2827412
